Gene lists read by software from the paper's tables and supplementary files (Rummagene). Names were converted to human gene symbols, whatever the organism studied; row order is not kept.

Genes (54): ANXA5, AP1M2, ARHGEF7, ATP2A1, BAD, BMP6, BOK, CASP10, CBL, CDH1, CHEK2, CHMP4B, CIB1, CRIP1, CX3CR1, CXCL8, DAP3, DAXX, DPP4, EPM2A, ERBB3, FYN, HERC1, IDUA, JMY, LPAR2, LRRK2, MIF, MTDH, MTMR3, MYD88, MYLK, NDUFA13, NLRP1, PARP1, PHLDA2, PIK3CA, PIP4K2C, PLK1, PPP2R1B, PRELID1, SESN3, SFN, SQLE, SYNPO2, TEX264, TFRC, TNFSF12, TP53BP2, TP53INP1, UACA, UBQLN4, WDR24, ZMPSTE24
Column: fimmu-16-1711910.nxml-Table_1-Symbol; fimmu-16-1711910.nxml-Table_1-Ensembl; fimmu-16-1711910.nxml-Table_2-Gene; Table6.xlsx-Sheet1-Unnamed_8; Table7.xlsx-Sheet1-Unnamed_4; and 1 more

Genes (12): ANXA5, CRIP1, DAXX, DPP4, EPM2A, FYN, MTDH, MYD88, PIK3CA, PLK1, SESN3, ZMPSTE24
Column: fimmu-16-1711910.nxml-Table_3-Gene

Genes (8): CBLL1, METTL14, METTL16, METTL3, RBM15, RBM15B, WTAP, ZC3H13
Column: Table1.xlsx-Sheet1-Unnamed_1

Genes (17): ELAVL1, FMR1, HNRNPA2B1, HNRNPC, IGF2BP1, IGF2BP2, IGF2BP3, IGFBP1, IGFBP2, IGFBP3, LRPPRC, RBMX, YTHDC1, YTHDC2, YTHDF1, YTHDF2, YTHDF3
Column: Table1.xlsx-Sheet1-Unnamed_3

Genes (568): AATF, ABL1, ACAA2, ACKR3, ACVR1, ACVR1B, ADORA1, AEN, AGT, AGTR2, AIFM1, AKT1, ANXA6, APAF1, APPL1, AR, ARHGEF2, ARL6IP5, ARMC10, ARRB2, ASAH2, ATF3, ATF4, ATM, ATP2A1, ATP2A3, ATP5IF1, AVP, BAD, BAG3, BAG5, BAG6, BAK1, BAX, BBC3, BCAP31, BCL10, BCL2, BCL2A1, BCL2L1, BCL2L10, BCL2L11, BCL2L12, BCL2L14, BCL2L2, BCL3, BCLAF1, BDKRB2, BDNF, BECN1, BID, BIK, BIRC6, BLOC1S2, BMF, BMP4, BMP5, BMPR1B, BNIP3, BNIP3L, BOK, BRCA1, BRCA2, BRSK2, BTK, CAAP1, CASP1, CASP10, CASP12, CASP2, CASP3, CASP4, CASP5, CASP8, CASP8AP2, CASP9, CAV1, CCAR2, CCK, CD14, CD24, CD27, CD28, CD38, CD3E, CD44, CD5, CD70, CD74, CDIP1, CDKN1A, CDKN2D, CEBPB, CFLAR, CHAC1, CHCHD10, CHEK2, CIB1, CIDEB, CLU, COA8, COL2A1, CRADD, CREB3, CREB3L1, CRH, CRIP1, CSF2, CSNK2A1, CSNK2A2, CTH, CTNNA1, CTSC, CTTN, CUL1, CUL2, CUL3, CUL4A, CUL5, CX3CL1, CX3CR1, CXCL12, CYLD, CYP1B1, DAB2IP, DAP, DAP3, DAPK1, DAPK2, DAPK3, DAPL1, DAXX, DBH, DCC, DDIAS, DDIT3, DDIT4, DDX3X, DDX47, DDX5, DEDD, DEDD2, DELE1, DEPTOR, DIABLO, DIDO1, DNAJA1, DNAJC10, DNM1L, DPF2, DYRK2, E2F1, E2F2, EDA2R, EIF2AK3, ELL3, ENO1, EP300, EPHA2, EPO, ERBB3, ERCC6, ERN1, ERN2, ERO1A, ERP29, EYA1, EYA2, EYA3, EYA4, FADD, FAF1, FAIM, FAIM2, FAM162A, FAS, FASLG, FASTK, FBH1, FBXW7, FEM1B, FGA, FGB, FGF10, FGFR1, FGFR3, FGG, FHIT, FIGNL1, FIS1, FNIP2, FSTL1, FXN, FYN, FZD9, G0S2, GABARAP, GATA1, GATA4, GCLM, GDNF, GFRAL, GGCT, GHITM, GNAI2, GNAI3, GPER1, GPX1, GRINA, GSDME, GSK3A, GSK3B, GSKIP, GSTP1, GZMB, HDAC1, HERPUD1, HGF, HIC1, HIF1A, HINT1, HIP1, HIP1R, HIPK1, HIPK2, HMGB2, HMOX1, HNRNPK, HRAS, HRK, HSPA1A, HSPA1B, HSPB1, HTRA2, HTT, HYAL2, HYOU1, ICAM1, IFI16, IFI27, IFI27L1, IFI27L2, IFI6, IFNB1, IFNG, IGF1, IKBKE, IL12A, IL19, IL1A, IL1B, IL2, IL20RA, IL33, IL4, IL6R, IL7, INCA1, ING2, ING5, INHBA, INHBB, INS, ITGA6, ITGAM, ITGAV, ITM2C, ITPR1, ITPRIP, IVNS1ABP, JAK2, JMY, JUN, KDM1A, KITLG, KRT18, KRT8, LCK, LGALS12, LGALS3, LRRK2, LTBR, LY96, MADD, MAEL, MAGEA3, MAP2K5, MAP3K5, MAPK7, MAPK8, MAPK8IP1, MAPK8IP2, MAPK9, MARCHF7, MAZ, MCL1, MDM2, MELK, MFF, MIF, MKNK2, MLH1, MLLT11, MMP9, MNT, MOAP1, MPV17L, MSH2, MSH6, MSX1, MUC1, MUL1, MYBBP1A, NACC2, NANOS3, NBN, NCK1, NCK2, NDUFA13, NDUFS3, NFATC4, NFE2L2, NGF, NGFR, NHERF1, NKX3-1, NLE1, NME5, NMT1, NOC2L, NOG, NOL3, NONO, NOS3, NOX1, NR4A2, NUPR1, OPA1, P2RX4, P2RX7, P4HB, PAK2, PAK5, PARK7, PARP1, PARP2, PAWR, PCGF2, PDCD10, PDCD5, PDCD6, PDIA3, PDK1, PDK2, PDPK1, PDX1, PEA15, PELI3, PERP, PF4, PHIP, PHLDA3, PIAS4, PIDD1, PIH1D1, PIK3R1, PINK1, PLAGL2, PLAUR, PLEKHF1, PLSCR3, PMAIP1, PML, POLB, POU4F1, POU4F2, PPARD, PPIA, PPIF, PPM1F, PPP1CA, PPP1R13B, PPP1R15A, PPP2R1B, PPP3CC, PPP3R1, PRDX2, PRELID1, PRKCA, PRKCD, PRKDC, PRKN, PRKRA, PRODH, PSEN1, PSMD10, PSME3, PTEN, PTGIS, PTH, PTPMT1, PTPN1, PTPN2, PTPRC, PTTG1IP, PYCARD, QARS1, RACK1, RAF1, RB1, RB1CC1, RBCK1, RELA, RET, RFFL, RHOT1, RHOT2, RIPK1, RIPK3, RNF183, RNF186, RNF34, RNF41, RPL11, RPL26, RPS27L, RPS3, RPS6KB1, RPS7, RRP8, RTKN2, RTL10, S100A8, S100A9, SCG2, SCN2A, SCRT2, SELENOK, SELENOS, SENP1, SEPTIN4, SERINC3, SERPINE1, SFN, SFPQ, SFRP1, SFRP2, SGMS1, SGPL1, SGPP1, SH3RF1, SHH, SHISA5, SIAH1, SIAH2, SIRT1, SIVA1, SKIL, SLC25A5, SLC35F6, SMAD3, SNAI1, SNAI2, SNW1, SOD1, SOD2, SORT1, SP100, SRC, SRPX, SST, SSTR3, STK11, STK24, STK25, STK3, STK4, STRADB, STX4, STYXL1, SYVN1, TAF9, TAF9B, TCF7L2, TERT, TFDP1, TFDP2, TFPT, TGFB1, TGFB2, TGFBR1, THBS1, TICAM1, TICAM2, TIMM50, TIMP3, TLR3, TLR4, TM2D1, TMBIM1, TMBIM6, TMC8, TMEM102, TMEM109, TMEM117, TMEM14A, TMEM161A, TNF, TNFAIP3, TNFRSF10A, TNFRSF10B, TNFRSF10C, TNFRSF12A, TNFRSF1A, TNFRSF1B, TNFRSF25, TNFSF10, TNFSF12, TOPORS, TP53, TP53BP2, TP63, TP73, TPD52L1, TPT1, TRADD, TRAF1, TRAF2, TRAF7, TRAP1, TRIAP1, TRIB3, TRIM32, TRIM39, TXNDC12, TYROBP, UACA, UBB, UBE2K, UBE4B, UBQLN1, UMOD, UNC5B, URI1, USP28, USP47, VDAC2, VNN1, WDR35, WNT4, WWOX, XBP1, YAP1, YBX3, YWHAB, YWHAE, YWHAG, YWHAH, YWHAQ, YWHAZ, ZC3HC1, ZDHHC3, ZMYND11, ZNF205, ZNF385A, ZNF385B, ZNF622, ZSWIM2
Column: Table2.xlsx-Sheet1-Unnamed_1

Genes (51): AIM2, BAK1, BAX, CASP1, CASP3, CASP4, CASP5, CASP6, CASP8, CASP9, CHMP2A, CHMP2B, CHMP3, CHMP4A, CHMP4B, CHMP4C, CHMP6, CHMP7, CYCS, ELANE, GPX4, GSDMA, GSDMB, GSDMC, GSDMD, GSDME, GZMB, HMGB1, IL18, IL1A, IL1B, IL6, IRF1, IRF2, NLRC4, NLRP1, NLRP2, NLRP3, NLRP6, NLRP7, NOD1, NOD2, PJVK, PLCG1, PRKACA, PYCARD, SCAF11, TIRAP, TNF, TP53, TP63
Column: Table2.xlsx-Sheet1-Unnamed_2

Genes (87): ABCC1, ACACA, ACO1, ACSF2, ACSL1, ACSL3, ACSL4, ACSL5, ACSL6, AIFM2, AKR1C1, AKR1C2, AKR1C3, ALOX12, ALOX15, ALOX5, ATG5, ATG7, ATP5MC3, BACH1, CARS1, CBS, CD44, CHAC1, CISD1, CP, CRYAB, CS, CYBB, DPP4, EMC2, FADS2, FANCD2, FDFT1, FTH1, FTL, FTMT, G6PD, GCLC, GCLM, GLS2, GOT1, GPX4, GSS, HMGCR, HMOX1, HSBP1, HSPB1, IREB2, KEAP1, LPCAT3, MAP1LC3A, MAP1LC3B, MAP1LC3C, MT1G, NCOA4, NFE2L2, NFS1, NOX1, NQO1, OTUB1, PCBP1, PCBP2, PEBP1, PGD, PHKG2, PRNP, PROM2, PTGS2, RPL8, SAT1, SAT2, SLC11A2, SLC1A5, SLC39A14, SLC39A8, SLC3A2, SLC40A1, SLC7A11, SQLE, STEAP3, TF, TFRC, TP53, VDAC2, VDAC3, ZEB1
Column: Table2.xlsx-Sheet1-Unnamed_3

Genes (365): ABL1, ABL2, ACER2, ADRA1A, ADRB2, AKT1, AMBRA1, ATF6, ATG101, ATG13, ATG14, ATG2A, ATG2B, ATG5, ATG7, ATM, ATP13A2, ATP6V0A1, ATP6V0A2, ATP6V0B, ATP6V0C, ATP6V0D1, ATP6V0D2, ATP6V0E1, ATP6V0E2, ATP6V1A, ATP6V1B1, ATP6V1B2, ATP6V1C1, ATP6V1C2, ATP6V1D, ATP6V1E1, ATP6V1E2, ATP6V1G1, ATP6V1G2, ATP6V1H, AUP1, BAD, BAG3, BCL2, BCL2L11, BECN1, BMF, BNIP3, BNIP3L, BOK, C9orf72, CALCOCO2, CAMKK2, CAPN1, CAPNS1, CASP1, CASP3, CDC37, CDK5, CDK5R1, CHMP4A, CHMP4B, CISD2, CLEC16A, CLN3, CLU, CPTP, CSNK2A2, CTSA, CTTN, DAP, DAPK1, DAPK2, DAPK3, DAPL1, DCN, DDIT3, DDRGK1, DEPDC5, DEPP1, DHRSX, DNM1L, DRAM1, DRAM2, EEF1A1, EEF1A2, EIF2AK4, EIF4G1, EIF4G2, ELAPOR1, EP300, EPM2A, ERCC4, ERN1, EXOC1, EXOC4, EXOC7, EXOC8, FBXL2, FBXO7, FBXW7, FEZ1, FEZ2, FLCN, FOXK1, FOXK2, FOXO1, FOXO3, FTH1, FTL, FYCO1, FZD5, GAPDH, GATA4, GBA1, GFAP, GNAI3, GOLGA2, GPR137, GPR137B, GPSM1, GSK3A, GSK3B, HAX1, HDAC6, HERC1, HGF, HIF1A, HMGB1, HMOX1, HSP90AA1, HSPA8, HSPB1, HSPB8, HTR2B, HTRA2, HTT, HUWE1, IFI16, IFNG, IKBKG, IL10, IL10RA, IL4, IRGM, ITPR1, KAT5, KAT8, KDM4A, KDR, KEAP1, KIF25, KLHL22, KLHL3, LACRT, LAMP1, LAMP2, LAMP3, LAMTOR1, LAMTOR2, LAMTOR3, LAMTOR4, LAMTOR5, LARP1, LEP, LEPR, LGALS8, LRRK2, LRSAM1, LZTS1, MAP1LC3A, MAP1LC3B, MAP1LC3C, MAP3K7, MAPK15, MAPK3, MAPK8, MAPT, MCL1, MEFV, MET, MFN2, MFSD8, MID2, MLST8, MT3, MTCL1, MTCL2, MTCL3, MTDH, MTM1, MTMR3, MTMR4, MTMR8, MTMR9, MTOR, NCOA4, NEDD4, NLRP6, NOD1, NOD2, NPC1, NPRL2, NRBP2, NUPR1, OPTN, ORMDL3, OSBPL7, PAFAH1B2, PARK7, PHB2, PHF23, PIK3C2A, PIK3C3, PIK3CA, PIK3CB, PIK3R2, PIM2, PINK1, PIP4K2A, PIP4K2B, PIP4K2C, PJVK, PLEKHF1, PLK2, PLK3, POLDIP2, PRKAA1, PRKAA2, PRKAB1, PRKAB2, PRKACA, PRKAG1, PRKAG2, PRKAG3, PRKD1, PRKN, PSAP, PTPN22, PYCARD, QSOX1, RAB39B, RAB3GAP1, RAB3GAP2, RAB7A, RAB8A, RALB, RASIP1, RB1CC1, RETREG1, RETREG3, RHEB, RIPK2, RMC1, RNF152, RNF41, RNF5, ROCK1, RPTOR, RRAGA, RRAGB, RRAGC, RRAGD, RUBCN, RUFY4, SCFD1, SCOC, SEC22B, SESN1, SESN2, SESN3, SH3BP4, SH3GLB1, SIRT1, SIRT2, SLC38A9, SMCR8, SMG1, SNCA, SNRNP70, SNX32, SNX5, SNX6, SPTLC1, SPTLC2, SQSTM1, SREBF1, SREBF2, STAT3, STBD1, STING1, STK11, STUB1, SUPT5H, SVIP, SYNPO2, TAB2, TAB3, TBC1D14, TBC1D25, TBK1, TEX264, TFEB, TICAM1, TIGAR, TLK2, TMEM150A, TMEM150B, TMEM150C, TMEM39A, TMEM39B, TMEM59, TOMM7, TP53, TP53INP1, TP53INP2, TPCN1, TPCN2, TREM2, TRIB3, TRIM13, TRIM14, TRIM21, TRIM22, TRIM27, TRIM34, TRIM38, TRIM5, TRIM6, TRIM65, TRIM68, TRIM8, TRIML1, TRIML2, TSC1, TSC2, TSPO, UBA5, UBQLN1, UBQLN2, UBQLN4, UCHL1, UFC1, UFL1, UFM1, ULK1, USP10, USP13, USP30, USP33, USP36, UVRAG, VDAC1, VPS13C, VPS13D, VPS26A, VPS26B, VPS35, WAC, WASHC1, WDFY3, WDR24, WDR41, WDR6, WDR81, WIPI2, ZC3H12A, ZKSCAN3, ZMPSTE24
Column: Table2.xlsx-Sheet1-Unnamed_4

Genes (94): AIFM1, ALOX15, BAX, BCL2, BID, BIRC2, BIRC3, CAMK2B, CAPN1, CAPN2, CASP1, CASP8, CFLAR, CHMP1A, CHMP2A, CHMP2B, CHMP4A, CHMP4B, CHMP4C, CHMP5, CHMP6, CHMP7, CYBB, CYLD, DNM1L, EIF2AK2, FADD, FAF1, FAS, FASLG, FTH1, FTL, GLUD1, GLUD2, HMGB1, HSP90AA1, IFNAR1, IFNAR2, IFNB1, IFNG, IFNGR1, IFNGR2, IL1A, IL1B, IL33, IRF9, JAK1, JAK2, JAK3, MAPK8, MLKL, NLRP3, PARP1, PGAM5, PLA2G4A, PPIA, PPID, PYCARD, RBCK1, RIPK1, RIPK3, RNF31, SHARPIN, SMPD1, SPATA2, SQSTM1, STAT1, STAT2, STAT3, STAT4, STAT5A, STAT5B, STAT6, TICAM1, TLR3, TLR4, TNF, TNFAIP3, TNFRSF10A, TNFRSF10B, TNFRSF1A, TNFSF10, TRADD, TRAF2, TRAF5, TRPM7, TYK2, USP21, VDAC1, VDAC2, VDAC3, VPS4A, XIAP, ZBP1
Column: Table2.xlsx-Sheet1-Unnamed_5

Genes (19): ATP7A, ATP7B, CDKN2A, DBT, DLAT, DLD, DLST, FDX1, GCSH, GLS, LIAS, LIPT1, LIPT2, MTF1, NFE2L2, NLRP3, PDHA1, PDHB, SLC31A1
Column: Table2.xlsx-Sheet1-Unnamed_6

Genes (6): ADPRS, AIFM1, HSPA1A, MIF, OGG1, RNF146
Column: Table2.xlsx-Sheet1-Unnamed_7

Genes (12): ATG5, ATG7, BECN1, CDC42, CDH1, CTNNA1, CYBB, MYH14, RHOA, RNF146, RUBCN, UVRAG
Column: Table2.xlsx-Sheet1-Unnamed_8

Genes (7): CAMP, ELANE, MIA, MMP1, MPO, PADI4, SLC8A1
Column: Table2.xlsx-Sheet1-Unnamed_9

Genes (219): ABCA2, ABCB9, ACP2, ACP5, ADGRE2, AGA, AP1B1, AP1G1, AP1M1, AP1M2, AP1S1, AP1S2, AP1S3, AP3B1, AP3B2, AP3D1, AP3M1, AP3M2, AP3S1, AP3S2, AP4B1, AP4E1, AP4M1, AP4S1, ARF1, ARL8B, ARSA, ARSB, ARSG, ASAH1, ATP10B, ATP13A2, ATP6AP1, ATP6V0A1, ATP6V0A2, ATP6V0A4, ATP6V0B, ATP6V0C, ATP6V0D1, ATP6V0D2, ATP6V1H, BLK, BLOC1S1, BLOC1S2, BORCS5, BORCS6, BTK, CBL, CD164, CD300A, CD63, CD68, CD84, CHGA, CLN3, CLN5, CLNK, CLTA, CLTB, CLTC, CLTCL1, CLU, CPLX2, CTNS, CTSA, CTSB, CTSC, CTSD, CTSE, CTSF, CTSG, CTSH, CTSK, CTSL, CTSO, CTSS, CTSV, CTSW, CTSZ, DEF8, DNASE2, DNASE2B, ENTPD4, FER, FERRY3, FES, FGR, FLCN, FOXF1, FTH1, FTL, FUCA1, GAA, GAB2, GALC, GALNS, GATA2, GBA1, GCC2, GGA1, GGA2, GGA3, GLA, GLB1, GM2A, GNPTAB, GNPTG, GNS, GUSB, HDAC6, HEXA, HEXB, HGS, HGSNAT, HMOX1, HPS6, HSPA8, HYAL1, IDS, IDUA, IGF2R, IL13, IL13RA2, IL4, IL4R, KIF1B, KIT, KXD1, LAMP1, LAMP2, LAMP3, LAMTOR1, LAPTM4A, LAPTM4B, LAPTM5, LAT, LAT2, LGALS9, LGMN, LIPA, LRRK2, LYN, M6PR, MAN2B1, MANBA, MAP1LC3A, MAP6, MCOLN1, MFSD8, MILR1, MRGPRX2, MT3, MYH9, NAGA, NAGLU, NAGPA, NAPSA, NCOA4, NDEL1, NEDD4, NEU1, NPC1, NPC2, NR4A3, PDPK1, PIK3C3, PIK3CD, PIK3CG, PIP4K2A, PIP4K2B, PIP4P1, PLA2G15, PLA2G3, PLEKHM1, PLEKHM2, PPT1, PPT2, PSAP, PSAPL1, PTGDR, PTGDS, RAB34, RAB3A, RAB7A, RAC2, RUBCNL, S100A13, SCARB2, SGSH, SLC11A1, SLC11A2, SLC17A5, SMPD1, SNAP23, SNAPIN, SNX16, SNX4, SORL1, SORT1, SPAG9, SPHK2, SQSTM1, STXBP1, STXBP2, SUMF1, SYK, SYTL4, TCIRG1, TFEB, TMEM106B, TPP1, TSLIG3A, UNC13D, VAMP7, VAMP8, VPS33A, VPS33B, VPS4A, ZFYVE16
Column: Table2.xlsx-Sheet1-Unnamed_10

Genes (6): CA9, CHUK, IKBKB, IKBKG, NFKB1, RELA
Column: Table2.xlsx-Sheet1-Unnamed_11

Genes (23): AGER, CDK6, CSF3, CTSG, CXCL1, CXCL8, ELANE, GSDMD, HMGB1, MMP9, MPO, MYD88, NOX1, NOX3, NOX4, PADI4, PLA2G7, PRKCA, PRKCB, PRKCZ, PRTN3, TGFB1, TLR2
Column: Table2.xlsx-Sheet1-Unnamed_13

Genes (34): ATG5, BAX, CALR, CASP1, CASP8, CD4, CD8A, CD8B, CXCR3, EIF2AK3, ENTPD1, FOXP3, HMGB1, HSP90AA1, IFNA1, IFNB1, IFNG, IFNGR1, IL10, IL17A, IL17RA, IL1B, IL1R1, IL6, LY96, MYD88, NLRP3, NT5E, P2RX7, PDIA3, PIK3CA, PRF1, TLR4, TNF
Column: Table2.xlsx-Sheet1-Unnamed_14

Genes (321): ABHD2, ABHD4, ABL1, ADCY10, AFP, AKT1, AKT2, AKT3, ANGPTL2, ANGPTL4, ANKRD13C, ANXA5, APOBEC3G, AR, ARHGEF7, ATF4, BAD, BAG1, BAK1, BAX, BCAR1, BCL2, BCL2L1, BCL2L11, BCL2L15, BDNF, BID, BIRC3, BIRC5, BMF, BMP6, BNIP3, BNIP3L, BRAF, BRCA2, BRMS1, BSG, BST2, CALR, CASP10, CASP3, CASP6, CASP8, CASP9, CAV1, CBL, CCAR2, CCDC178, CCN1, CCN2, CCN6, CCND1, CCR7, CD151, CD24, CD36, CD44, CD63, CDCP1, CDH1, CDH2, CDH3, CDK11A, CDK11B, CDKN1A, CDKN1B, CDKN2A, CDKN3, CEACAM1, CEACAM3, CEACAM5, CEACAM6, CEBPB, CEMIP, CFLAR, CHEK2, CLDN1, CLU, COL13A1, COL4A2, CPEB2, CPT1A, CRYAB, CSNK2A1, CSPG4, CTNNB1, CTNND1, CTTN, CXCL12, CXCL8, CXCR4, CYCS, DAP3, DAPK1, DAPK2, DOCK1, E2F1, EDA2R, EDIL3, EEF1A1, EEF2K, EGF, EGFR, EIF2AK3, ELANE, ELK1, EPHA2, EPHB6, ERBB2, ETV4, EZH2, FADD, FAS, FASLG, FASN, FGF2, FN1, GDF2, GLI2, GLO1, GLUD1, GRHL2, HAVCR2, HGF, HIF1A, HK2, HMCN1, HMGA1, HMOX1, HRAS, HRC, HSP90B1, HTRA1, IFI27, IGF1, IGF1R, IL17A, IL1RAP, IL6, ILK, INHBB, IQGAP1, ITGA2, ITGA3, ITGA4, ITGA5, ITGA6, ITGA8, ITGAV, ITGB1, ITGB3, ITGB4, ITPRIP, KDM3A, KDR, KL, KLF12, KRAS, LAMA3, LAMB3, LAMC2, LATS1, LGALS1, LGALS3, LMO3, LPAR1, LRP1, LTB4R2, LTF, MAP2K1, MAPK1, MAPK11, MAPK3, MAPK8, MAVS, MCL1, MDM2, MEGF11, MET, MGAT5, MMP11, MMP13, MMP2, MMP9, MNX1, MSLN, MTA1, MTDH, MTOR, MUC1, MYBBP1A, MYC, MYH9, MYO5A, NAT1, NFE2L2, NOTCH1, NOTCH3, NOX4, NQO1, NRAS, NTF3, NTRK1, NTRK2, OLFM3, PAK1, PAK2, PAK3, PAK4, PARP1, PBK, PDCD4, PDGFB, PDGFRB, PDK4, PHLDA2, PIK3CA, PIK3CB, PIK3CG, PIK3R1, PIK3R2, PIK3R3, PIN1, PLAT, PLAU, PLAUR, PLG, PLK1, PPARG, PPP1R13B, PPP2CA, PPP2R1A, PPP2R2A, PPP2R2D, PPP2R5A, PRDX4, PRKACA, PRKCA, PRKCI, PRKCQ, PRP4K, PTEN, PTGS2, PTHLH, PTK2, PTK2B, PTK6, PTPN1, PTPN11, PTRH2, PYCARD, RAC1, RAD9A, RAF1, RANBP9, RB1, RBL2, RELA, RHOA, RHOB, RHOG, RIPK1, ROCK1, RPS6KB1, S100A4, SATB1, SDCBP, SEMA7A, SERPINA1, SESN1, SESN2, SESN3, SFN, SHC1, SIK1, SIK2, SIRPA, SIRT1, SIRT3, SKP2, SLC2A1, SMAD4, SNAI2, SOD2, SP1, SPIB, SPINK1, SRC, STAT3, STK11, TCF7L2, TGFB1, THBS1, TIMP1, TLE1, TLE5, TLN1, TLR3, TNFRSF10B, TNFRSF12A, TNFRSF1A, TNFSF10, TP53, TPM1, TRAF2, TRIM31, TSG101, TUBB3, TWIST1, UBE2C, VEGFA, VPS37A, VTN, XIAP, YAP1, YWHAZ, ZBTB7A, ZEB1, ZEB2, ZNF304, ZNF32
Column: Table2.xlsx-Sheet1-Unnamed_15

Genes (65): ADGRG1, AKT1, ATF6, ATP23, CAMK2B, CASP3, CASP4, CASP7, CASP9, CCR4, CDK4, CDKN3, CFD, CSF1, CTDSP2, DDIT3, DSTYK, EIF2S1, ERN1, G6PC2, GPR15, GPR153, HACD2, HSPA5, HSPB8, IGF1R, INSRR, ITPR3, LCK, LPAR1, MAP2K2, MAPK1, MAPK14, MAPK8, MARK4, MCU, MKNK2, MYLK, NFKB1, NT5C, PDCD5, PDCD6IP, PEBP1, PHB1, PI4KB, PLPP2, PPP3CA, PRAG1, PRKACG, PRKAG3, RGR, RNF181, RYR1, RYR2, SSTR3, SSTR5, TAAR5, TAAR9, TNFRSF19, TNK2, TP53, UBE2U, UQCRC1, USP10, XBP1
Column: Table2.xlsx-Sheet1-Unnamed_16

Genes (7): ARF6, CSNK2A1, GIT1, MET, MTOR, PFKFB3, RAC1
Column: Table2.xlsx-Sheet1-Unnamed_17

Genes (23): AR, AURKA, CTNNA1, CTTN, CXCL8, DIAPH1, EZR, FOXO1, GZMB, KIF2C, LPAR2, MAP1LC3A, MCOLN1, MRTFA, MTOR, MTUS2, PCK2, PIKFYVE, PTK2, RHOA, ROCK1, TNFSF10, TP53
Column: Table2.xlsx-Sheet1-Unnamed_18

Paper: PMC12675348
